Gene lists read by software from the paper's tables and supplementary files (Rummagene). Names were converted to human gene symbols, whatever the organism studied; row order is not kept.

Genes (17): C5 CTLA4 HLA-A HLA-B HLA-C IL13 IL1B IL6 ITGAV LTA MS4A1 PADI4 PTPN22 STAT4 TNF TRAF1 VEGFA
Column: 1753-6561-3-S7-S78.nxml--Gene
Caption: All of our analyses utilized genotype data of the 868 cases and **1**  List of candidate genesPADI4PTPN22STAT4IL1BCTLA4ITGAVIL13VEGFATNFLTAHLA-AHLA-BHLA-CIL6TRAF1C5MS4A1

Paper: PMC2795980
